Source: Rummagene, which extracts columns of genes from supplementary tables. Genes are given as human symbols even where the study used another organism, and not in the table's order.

Genes (6): EPO, IL2, IL4, IL13, EGF, VEGFA
Column: v1.xml-Table_1-Stimulation

Paper: PMC3972277
